Paper: PMC5524838
Source: Rummagene, which extracts columns of genes from supplementary tables. Genes are given as human symbols even where the study used another organism, and not in the table's order.

Column: 41598_2017_6516_MOESM3_ESM.xls-Sheet1-Unnamed_3
Caption: a nearby associated SNP with a p-value < 0.05 are reported in Supplementary Table **S4**  Supplementary Table S4
Genes (1583): CCNT2, TEK, RNLS, GABRA4, TAF2, GPX4, GLT1D1, ANKRD16, LONRF2, IKZF3, NANS, SLC7A10, AIRE, CUX2, PARK7, GCSH, KCNH7, MMAB, MEIS2, PRICKLE1, GPSM1, CD80, COLGALT2, PMEL, TNS1, PAX5, STRIP1, SLC17A7, CIROZ, LRRC18, C8orf74, AK3, ZNF792, IL12B, SLC2A9, TNR, KANK2, NAGLU, ARIH2, IL33R, TRIM46, CCR3, PRUNE2, CCNYL1, ZNF594, RMI2, CEP72, CDK12, FERMT2, ZRANB3, S1PR5, CALN1, C5, IL12A, ABCA10, PCBP3, PPP1R12B, TGFBR3, TMEM94, QSOX2, DSCAML1, HORMAD2, TMEM263, CYP4F12, EVPL, NMNAT2, IL20, THUMPD3, HIPK1, CLEC4C, SBNO2, CALM1, IL36R, SLC35E2B, CDH13, KLHDC1, PPP1R12C, INPP4B, FBXO33, MCM4, TSFM, SNX13, KSR1, MSTN, FRMD4A, SCRIB, DCTN2, GUCY1A2, PHACTR3, KCTD10, SIAH1, SLC37A1, SIGLEC6, PPP5C, C1QTNF2, CSMD1, DARS1, LECT2, IKBKE, MTCL1, FKRP, ERC2, SDK1, SOCS1, MKKS, SH3GL1, BAZ1A, EVI5, NFATC2, JAZF1, TMEM192, ADHFE1, DLC1, CUX1, OAZ1, PTPRR, RHOH, INTS10, ATG7, POLR2E, KNTC1, TMEM175, LPXN, MCM6, CISD1, SLC1A5, GALNT10, NKX3-1, NPAS3, RFNG, GLUD1, ZBTB40, DIRAS2, PLA2G2E, PCDH8, ABCB9, ICOSLG, COX7B2, IFNA13, IL19, LSM14A, SLC22A5, DISC1, SLC9A3, PPP2R3C, SNX29, MAP3K14, PRAMEF2, CDA, SLC22A4, NBEA, KCNH5, SART3, KMT2A, PRM2, DNMT3A, SVIL, TBC1D1, CRTC3, BLK, SRGAP1, CHST11, FAP, NUP62, ZNF419, CASD1, NFIX, CDC42EP5, SLIT1, GATA3, PITPNM2, HS6ST1, SLC12A9, TRPM8, TCP10L, RPL41, BCL7C, SGCD, ANKRD33B, ANKRD27, PDE1C, SVEP1, SHROOM3, WWOX, CD44, GGA1, TRAF1, CPEB4, VAV1, MAP3K1, YJU2, C8orf34, MROH9, SCIN, RAB3GAP1, RRS1, NT5M, TMPRSS3, TASOR2, ZC2HC1A, GPX3, TMEM132D, LLGL1, C5orf47, R3HDM1, IL18R1, NFATC1, CYP2S1, ATP2B4, ACAD10, KAT2B, ANKFN1, TYK2, PTDSS2, KIF3A, QTGAL, SYCE3, SERINC5, DEMA1, CTRB1, HECTD4, IFT27, LRP1B, MEGF11, ARL2, MAN2B2, CDYL2, B3GALT6, TREH, TMEM163, SSBP2, SMAD3, EPS8L2, PXK, OTUD3, SYNDIG1, TNFRSF8, RIC8B, RNF40, CAPZA2, DLG2, RNF138, LYG2, CCDC66, SLC9A2, PTPN11, RUNX3, GRIK4, C9orf72, WDR64, ETNPPL, ATP2C2, NOL4L, PCSK9, GALNT16, RGS6, PCNX1, MALT1, CEP295, VWA3A, PDGFB, SPG11, ITPR2, TTC4, MTR, ASCC2, RPRD1A, EPHX4, TCIM, SDHC, RGS1, S1PR1, SYNGR1, GP1BA, CCZ1, TNS3, CSF3, SAA2-SAA4, MAP4K4, APIP, ACOXL, LGALS9, USP8, MVB12B, CNTLN, CXCL6, PRRC2B, CD69, CCDC122, TRIM72, ABTB3, CPB1, NLRC5, CCL15, KLF6, ERBB4, ITGB8, SPATA31F1, TNP2, ARNT, ASIC2, RASSF5, WNT2B, NAB1, CDC37, TIMMDC1, MFHAS1, GTF2I, VIPR1, ADAMTS6, CUL4A, RD3, RHNO1, OSBPL1A, TRIM22, BCAS3, KLHDC7B, TTC34, NOTCH1, SCNN1B, CNNM2, PDHB, LYZL6, HOXA2, PCGF3, ARSA, GULP1, NRDC, PTPRD, COL25A1, DOK6, TDRD10, HCN3, AKAP11, RPS6KB1, RBM17, LTBR, WNT3A, TBC1D21, LILRB5, ETS1, IL15RA, TMCC1, STAT1, IGFN1, CRIPTO, PARD3, DYTN, CCSAP, MGAT5, ITGAX, PFKFB3, C11orf71, UBXN4, OR13D1, IL6R, UNC13D, FRMD3, DGKB, FCGR2A, GRIK3, CDHR5, MIA2, ZNF366, EXD3, C1QTNF6, ATG4D, ZFP36L1, IGSF3, MACIR, APOB, SHTN1, PALM2AKAP2, SLC12A8, TBX21, ZPBP2, TNRC6A, RGS21, NXPH1, GLS, LRRK1, SFMBT2, GCA, SYTL2, PLEKHG6, CMTM7, CDH23, CFAP91, PTGER4, DIS3L2, OR2G3, IQCJ-SCHIP1, SPINDOC, NWD1, TAFA5, XPO1, CERS4, SLC30A7, NRXN3, NPAP1, PPIL2, CFAP126, GRB7, C3orf62, FCGR3B, LIMCH1, GOLGA8J, CRLF1, CD28, GNG2, UBE2Q1, KMT5C, NLRP7, MIEN1, APLF, ANK1, SCN3B, SYNPR, CFAP410, RAB31, NXPE2, MRPL4, UBAC2, MTMR9, STAT4, VANGL2, VIL1, SMCR8, UQCRC1, UBE2J2, FCRLA, SUCO, LMO3, HOXA3, IRF5, IFI16, TCF12, GOT1, HRAS, SERINC3, COPA, PCLO, ERN2, MAP3K19, SRBD1, STK32B, DRD4, SCNN1A, ZDHHC16, IL10, FCMR, ZNF175, NXPE4, IL1R2, CHRNE, NEK3, ADAMTS19, CDK8, PRDX6, EGFR, HAAO, RILPL2, ASH1L, NR4A3, MAPKAPK3, DOCK2, RIPK2, SLC10A6, VAV3, LCE3E, FBXL20, NXPE1, GPR83, C1orf53, INSL4, TSHR, HECW1, TNFSF15, EBI3, RERG, SMYD2, FETUB, CEP290, CCR1, SCNN1G, GSTM5, ENTR1, MTHFR, IL17B, VWF, AJAP1, CASP10, TRIM71, DYRK3, UBE2L3, LACC1, CS, TSPAN31, CEP41, CKB, TSPAN32, MUC19, PRKAR1A, SIRPB2, F5, MYH10, EPB41L4A, GRXCR1, SIRPG, LRRC2, TNFRSF10B, TRAM1, HNRNPM, LILRA3, KLRF2, TLN2, AUTS2, ROPN1B, RORC, NOD2, CREM, CD40, DNAH5, BORCS7, CTC1, TNFSF18, APBB1IP, CLMB, RAG1, ENOX1, OR5K3, PARD3B, CUBN, KCNA5, FHIT, PLCH2, ABCC8, TUT7, KAT5, PTPRG, DDC, AVIL, CLEC2B, RSBN1, FCRL1, CCR8, ARAP2, TOX, ORMDL3, RNASE1, PSMA6, NSUN7, TNRC18, SNAPC4, MTF2, FCHO2, CRB1, GSK3B, CYP17A1, TBX3, RFC2, PIGL, VIM, FLI1, DYNC1I2, BNC2, HIP1, CPD, DOCK9, IFRD2, PRDM6, PLEK, SPON1, C3, USP31, TENT4A, TRAK2, SPTLC2, EIF2D, NADSYN1, UTP20, SIRPD, ROR1, PER3, ST8SIA4, SPAG7, NSG2, CACNA1C, TMEM108, ACSF3, ERRFI1, MPHOSPH9, OSBP2, ERC1, LSR, PCDHGA1, ADAMTS7, PEBP1, RPH3A, GYPC, CAST, IKZF1, ZNF14, KRABD3, SLC39A12, TNFSF13B, IL9, MAPT, STAT5B, SH2D3A, PARD6G, NPTN, ABHD6, MSI2, NDFIP1, VAC14, USP34, SLIT3, TRIM9, TNFRSF9, PITPNC1, FUT8, CHAF1A, GNPDA1, BCL10, SEC16A, GRM7, MYO1H, MAPKAPK2, FBXO34, CLSTN2, DPF1, RAB11FIP3, METTL21C, PRKCQ, PCDH9, TMEM86B, CDH3, SLC4A4, FAM177A1, SYK, EIF4H, LRRC56, ADH7, MUC1, PPP2R2C, THG1L, PNOC, LRRC3C, IGFBP4, ADAD1, KMO, CPEB2, RBM7, PGGT1B, KLF7, ARHGEF2, UBLCP1, RNH1, OSBPL3, SCT, SDF4, SCLT1, PDLIM5, NTNG1, CFAP77, RHBDL3, SDK2, TRAF6, DPP10, SDE2, PDE8B, PTPN22, THRA, GIMAP4, AQP12A, FCGR2B, EDAR, FBXO45, IL12RB2, CARD9, IQCJ, DENND1B, NKD1, SLC40A1, MSTO1, GALNT2, UPP2, XKR6, STAM, ANKRD55, TNFRSF13B, LAIR2, PLEKHH2, ERAP1, DOCK3, DBX1, EZH2, LYSMD1, PTGFR, HAND1, JADE2, FBRSL1, BCL11B, EIF3H, ITGAL, CLEC3A, SH3PXD2B, TNFAIP8L2-SCNM1, ADORA3, BCL2L15, C1QA, TCF4, IL2, RYR3, TERT, MLPH, CCL24, UTS2, GSN, OPCML, RECK, CR1, KCNIP4, PSMD3, HSD3B1, GRM8, HSPBP1, FOXM1, TPM1, KCNH1, EFNA1, TCERG1L, KLHL26, FOCAD, USP37, GSDMA, TMEM176B, PPIF, KIAA1217, CDH1, RHOA, GTF2IRD2, BICD1, RASIP1, EML2, SNRNP35, SGMS1, FTO, UBASH3A, DPP4, FBXL19, MAGI3, FERMT1, ATP6V0A1, CCSER1, LCT, FAM167A, FDFT1, MRPS27, TCOF1, MON1A, SHISAL2B, UGT3A1, CTTNBP2NL, PFN2, GMEB2, OVOL2, SANBR, PIGU, TMEM170A, PKIA, TSPAN33, SMPD3, COL16A1, CNOT9, RBPJL, GLIS3, KRTAP5-6, LAMB1, DCC, NALF1, ARL1, NRG1, DHDH, CNTFR, CHCHD4, UMAD1, PUM2, RIIAD1, TTYH1, SLC15A4, STOM, CLEC16A, GAK, NAALADL1, RMI1, ARHGAP31, WDFY4, AQP7, NYAP2, CCL19, FSHR, MTCL2, DFFB, CD226, R3HDML, LILRB3, LIF, PDZD2, CAMK1G, MAP2K1, ANKRD11, AFF3, PTGFRN, TMEM39A, AP4B1, RAB5B, ERFE, FBRS, DYNC1H1, ADAMTS2, SLC39A11, DIDO1, PHETA1, NIPSNAP1, FDX2, VWC2, TFAM, BABAM2, NOX4, PPP1R13B, SLC15A3, UBL3, ELMO1, LRP5, TESPA1, NFIC, MED24, SERBP1, IFT140, C12orf42, SLC24A3, NKX2-6, ZNF804A, EFNA5, NCOA5, CIMAP2, ALDH2, TNFSF11, ICOS, PADI1, RGL1, ZNF335, CUL2, ACER2, AQP12B, LINGO2, IGLON5, ESRRG, ESYT1, PUS10, IL13, DEAF1, PADI3, NAALADL2, STUM, HS3ST4, CD247, MCPH1, SCUBE1, WIPI1, FOXP2, MANBAL, TDRD9, SF3A3, PIGP, RYR2, XCR1, CD58, FSTL4, WWC1, HIPK2, CD6, ITGA9, LCE3D, POGLUT1, DNAJC6, NEGR1, MATN4, SDC1, MARK3, POU2AF2, WFS1, CNTNAP2, MCF2L2, SGCB, LHX9, ADA, UCMA, NFASC, ATP10B, SHLD1, HIBCH, MINDY4, MDH1B, NCOA2, PPID, SAMD12, CCDC50, ACAP3, NREP, PLEKHA7, IRF1, STRN4, SLC11A1, IL1R1, AP3B1, CHST8, TMEM80, STX18, HOXA7, HSF2BP, RALGDS, STARD3, PRM1, CIITA, DRD2, RAB4B, EOMES, NEDD4L, PDE4C, VAMP3, DNM2, NDUFV1, MEF2C, OASL, PHRF1, ARHGEF10, IL18RAP, WDR12, NCKAP5, FFAR3, DTNA, CLCN6, SMIM3, KCNN3, HNRNPK, DNMT3L, IFT46, SPTLC3, FAF1, MAL2, PPARGC1B, PNLIPRP3, PLD5, GLB1, TRANK1, CXCR5, CDC14A, TNFRSF1B, PRKD2, LYRM9, SLC6A6, TMPRSS2, C7orf57, ANK3, ZNF423, TAFA1, ERBIN, LILRA4, OR1M1, STK39, PLEKHG4B, HEMK1, AGO2, PPARG, PPP1R1B, LRSAM1, CX3CL1, MAPKAPK5, TEAD1, CTLA4, ADO, CNTRL, PPP2R5C, SUMF1, JAK2, XPR1, PPARA, FASTKD3, CADM2, ZNF347, DCLRE1B, ZGLP1, TRPC7, YDJC, DAG1, PLEKHA5, MX1, PKIG, POP4, SKAP2, IL2RA, BCL3, CRTC1, MAPK4, RBM22, ZFP90, DCTN4, PSMD5, DMGDH, FBXL17, KRTCAP2, PSD3, IGF1R, PRKAR2A, INTS11, IPMK, CAPSL, LCE1F, DAZL, PEPD, KCTD6, PTTG1, MAPRE2, NAA25, IL17RA, CLYBL, RNF14, COL7A1, DNER, DCLK3, C4orf17, FGFR2, C4BPB, DRD1, WFDC12, ADAM15, OSM, HTR2A, CFAP119, ADARB2, DR1, IP6K1, LTBP2, LCE1C, PTCH1, EML6, DLG5, RPL3, DMXL1, MAP3K8, NRBP2, IL23R, CACNA1S, PHLDB1, PLK1, HS2ST1, RPP14, NCK2, TBX5, RAPH1, FRMD4B, SPRR4, THNSL2, DIPK1A, PADI4, VSTM2B, MAG, SULT2B1, MACROD2, MROH7, EPHA5, C1orf141, COMP, SKIL, ANO10, OR7G1, PI3, RETREG3, PTPN2, ALOX5AP, PARP6, SERPINA4, GRK5, ADGRA2, CYP3A7, OR52A1, SHOC1, IFNAR2, NEIL2, NCF2, LMO7, EMC7, SOX5, USP3, LMNTD2, CASP1, SDC4, RGS5, MTMR6, NF2, BRAP, CAPN9, PLCXD3, ATXN2, OR10J5, PRR5, PDE6A, SHE, NALCN, ARCN1, TLR4, FAM3B, DGKQ, CCR2, ITGAM, PEX13, ADAM23, ZBTB21, UMODL1, BCAR1, PCDH12, MGST2, FLT1, ENTHD1, USP47, UGT1A8, CACNA1B, TH, THOC5, ARL4D, CCDC116, SQSTM1, PTGES3L-AARSD1, BAZ2B, ATP5MC3, SMARCC2, IL7R, MXI1, TMEM25, KIAA1328, C17orf107, HPGDS, LZTFL1, TCAP, PHTF1, OLFML3, PROM1, CCNY, THSD7B, SERTAD2, CCT5, LRRC10B, ATXN7L1, PNMT, COL18A1, RGS10, KDM4D, GARNL3, LRIG1, NIPAL2, MYT1L, IRF7, CLEC2D, MYOZ3, IL17RD, HOXA6, LIMD1, RBMS3, L3MBTL4, GIN1, KLC1, QNG1, SLAMF6, LARS2, SPRED2, MEP1B, TNIK, CACNB4, SORCS2, IFI27L1, AS3MT, MYO7A, FCGR2C, MAPK8IP3, GABRB1, ARHGEF3, SEMA5A, UQCC1, IL2RB, PLSCR5, RORA, LIPC, HNRNPH3, CHST10, MED1, ZNFX1, PAG1, GPC5, ADAT1, SLC9A8, STX1B, LAPTM4A, TMEM116, EMSY, TYW1B, RNF24, DNASE1L3, EPS8L1, SHANK2, TMEM238, ALK, CD74, KIF5A, UBE2D1, ESRRB, ROPN1L, LRRC52, FUBP3, CD2, GRB2, SIRPB1, TRAPPC11, CMC1, PRORP, FCGR3A, BAG5, ZFPM2, SMG7, PGAP3, SHLD2, FBN3, SPMIP3, TENM4, ANXA6, LNPEP, IRGM, JSRP1, LCK, MYEOV, FIGNL1, MCMDC2, MAF, MTRR, FLNB, FLII, ERAP2, NUDT5, MAGI2, TMEM260, IL16, RDH13, POM121C, KLF17, OR10T2, RFX4, TNPO3, KDR, EVI5L, KIF1C, SEMG1, STAT3, TRAF3, SUSD1, ACADS, PIGT, EFNA3, LAT2, C1orf174, NEB, TRPC3, ZNF629, GRAMD1B, DAB1, MADD, FCAMR, ABCG2, ERBB2, MYO1G, TRMT61A, ATP6V1G3, SOX30, PPFIA2, VSTM4, ATG10, B4GALT6, SLC9A4, VMP1, WDR33, TEX26, NOD1, SLC2A13, OXR1, CAMKV, TNFRSF1A, POLQ, CEP76, IL21R, TNIP1, CCNL2, BSPRY, ADAMTSL1, CR2, CDK11B, ZNF766, RCC1L, KCP, SAMHD1, ENTPD7, SLC22A14, ZNF689, ADNP2, ZMIZ1, SLU7, PPP6R1, PCDH15, MVK, RAVER1, FYCO1, CNTN6, MAD1L1, CAMTA1, LBH, NT5C2, NAA35, PINX1, CYP24A1, NXN, RELA, SPEN, CD19, TM9SF2, NEDD4, PTPRT, LCLAT1, WDR72, HSPA6, IGSF11, CRACDL, FUS, FBXW2, TNFSF8, BMP2, ICAM3, RBM6, DLGAP2, PLOD1, CCR7, XYLT1, MEGF6, PTPRC, ZNF8, KDM4B, ECHS1, FGF23, CHD7, LCE1E, TSLP, XKR3, MFSD6, CCL22, ATG16L1, CX3CR1, COG6, GRB10, SAG, SUCLG2, EXTL2, AGBL4, PLA2G4E, CWC27, CTDSP1, RNF122, TRIB2, SPOCK3, ZNF804B, THADA, ARHGAP15, KCNQ1, SLC26A3, CPLX1, TPPP, RASSF7, COA8, TNFSF4, DYNLT5, CAVIN3, PDLIM4, PPIP5K2, TLR2, SLC14A2, CCDC85A, CFDP1, BPIFC, JUND, RNF145, RABEP2, ENAH, ZP3, PEX5L, BLTP1, CDC7, PLCB1, TUBD1, EXTL3, TRPM3, ST8SIA5, DACT3, FARP2, ANKRD12, EPO, IFIH1, CGNL1, HHAT, C1orf167, LRRC66, IL36B, RAD51B, CD5, GRIK1, HRG, SPRR2A, RELN, VDR, INSL6, PTGES3L, CACNA2D2, KCTD16, TMED7-TICAM2, SP110, DLD, ZNF365, OS9, SYMPK, CD274, POU4F2, EMP2, PMPCA, GLG1, PDE3B, USP40, SP140, ZNF385D, REXO2, KEAP1, PML, CEP170B, ELMOD1, DOCK4, PRR5L, DGCR8, DDX6, KRT34, RPAP2, WLS, RAD50, XKR4, CCR4, SLPI, RGSL1, SPATA17, REL, PAM, TNKS, SLC22A31, SOX13, CRYL1, MUC4, SLC1A2, CEP128, PRR14, SORCS3, TMEM68, DGKD, CYP3A43, SH2B3, TRPV4, SLC8A1, SNAI1, SYT5, PTMA, GNA14, MMP16, NEUROD2, NR1I2, NPAS2, NPPB, TRIM14, LRRC25, MEGF9, PAWR, SRCAP, CCL2, PDE4A, GPR183, SPEF2, HDAC9, ABCC9, SHANK3, DBNDD2, ANO9, OTOR, GATA4, BANK1, ZBED8, MRE11, GGH, P4HA2, RASAL2, LRRK2, MAP3K7CL, FGF6, RASGRP3, ZBTB46, PEAK3, SCHIP1, MSRA, TRMT112, NOS2, PRKCE, MROH5, MTTP, IL7, TRPC4, CYP46A1, ZNF300, RAC2, RNF25, LACTB2, ZC3H12C, FLT3, PHAX, PYGO1, BSN, ZNF785, DCUN1D4, RASGRF2, PCNX3, CCNI2, SLC9A9, LGR5, LRRC32, RNF114, PTPRH, VPS53, IQCN, CEP83, ITGA4, DEXI, PRICKLE2, AHRR, CDK2AP1, GSDMB, AGAP2, PAPOLG, LYN, TNFRSF18, PRXL2B, ARID2, APOE, UTP23, C1QTNF12, TEC, MAST3, MMP9, KLRB1, FCRL4, TP53INP1, RTEL1, LARGE1, RPS6KA1, TRAIP, ABCG8, RASGRP1, CAMKMT, WDR45B, STAC2, CALCRL, HLF, A1BG, KLHL8
